Source: Rummagene, which extracts columns of genes from supplementary tables. Genes are given as human symbols even where the study used another organism, and not in the table's order.

Genes (6): ABCA7 BIN1 CD2AP DLG2 TNKS ZCWPW1
Column: v1.xml-Table_1-Closest_gene

Paper: PMC6123250
